Paper: PMC6191077
Gene lists read by software from the paper's tables and supplementary files (Rummagene). Names were converted to human gene symbols, whatever the organism studied; row order is not kept.

Column: pgen.1007591.s011.xlsx-6_Top_100_-_ExAC_Controls-Unnamed_0
Caption: Top 100 results for SCOOP vs. ExAC ordered by ProxECAT p-value.(XLSX)  Click here for additional data file
Genes (97): SERPIND1, VLDLR, PAXIP1, PLEKHG3, CNTNAP4, ABHD4, SAMHD1, ZCCHC7, TGM3, TNFAIP2, SNUPN, TEAD1, SMARCA2, CD22, PLEKHA5, EFHD1, TICRR, BMP8B, MIX23, TUBGCP3, PUM2, CCKBR, MIB2, TRAF3IP3, ANKRD18B, RNF217, ERLIN1, TMEM207, SETDB1, UBE3A, TRIM49C, SLC29A3, MEF2A, ZFP41, NPRL3, TGFB2, ATIC, KLHL10, PLPP4, CAMSAP3, UBE2I, MAD1L1, ZNF667, PPP3CA, POP1, XPR1, TRAIP, TINF2, SH3GL1, SYCN, CDC7, UBR4, FCGR3B, DENND5B, CDS1, FAM209A, FBXL6, RASD2, FLYWCH1, GPHRA, DNAJC5, ADARB1, GRHL3, PIP4K2A, RLBP1, GCNT7, MED13L, USP47, CDC37, IGHMBP2, SUSD5, ESRRB, IFI30, PRDM15, ERC1, JMJD7-PLA2G4B, MED8, TMEM255B, TTI1, MYO1E, PRUNE2, AIMP2, DOCK6, RNF10, HOXD11, CACNA1B, TMEM63B, KSR2, TREML4, PIWIL2, KRT19, SLC25A32, CTSL, SSMEM1, ZNF479, PP2D1, OR51E1

Column: pgen.1007591.s012.xlsx-7_Top_Results_Both_pval_0_05-Unnamed_0
Caption: Consortium (p-value = 7.49*10−10, http://www.mousephenotype.org/data/genes/MGI:2679684). Additional genes with the smallest p-values are found in S5–**S7**  Results with p-value < 0.05 for both SCOOP vs. Cohort and SCOOP vs. ExAC.(XLSX)  Click here for additional data file
Genes (42): TEAD1, PIP4K2A, CD22, CERKL, PRMT1, SSH3, MIB2, NDEL1, EIF4E2, NSD3, HERC2, LOXL2, RAG1, ITGAM, FCGR3A, RHBDL3, YLPM1, FRMD6, KIF12, ADCY8, RCC2, MED8, PRDM13, B4GALNT2, AP4E1, MRTFA, OMD, FCGR2B, SLC4A1, ZNF20, PIP5K1B, DPYSL3, URB1, BMP8B, CACHD1, ZBTB14, TBC1D17, TMEM255B, VEPH1, ADAMTS6, MIX23, TAF1D

Column: pgen.1007591.s010.xlsx-5_Top_100_-_Cohort_Controls-Unnamed_0
Caption: Consortium (p-value = 7.49*10−10, http://www.mousephenotype.org/data/genes/MGI:2679684). Additional genes with the smallest p-values are found in **S5**  Top 100 results for SCOOP vs. Cohort ordered by ProxECAT-weighted p-value.(XLSX)  Click here for additional data file
Genes (97): DEK, LDHD, CAVIN4, FAM227A, BRD9, CNTNAP3, COL17A1, CLEC4G, FCGR2A, DNAH11, STXBP5L, ITIH2, TTLL2, EID3, GPR20, OR52I1, ELAPOR1, WDR12, APOB, FAT4, THBS2, PCDHB12, TENM2, SELENOP, ZNF254, ITIH4, ARHGEF17, FAM234B, EFS, MAGI2, SFI1, NRL, PSG2, FASTKD5, BPIFB1, ZNF263, MCAM, ZNF561, CIMIP2B, TPO, RLN1, IRGM, AHNAK2, DPYSL3, ZNF300, ARHGAP21, AMPH, RNF125, ZNF99, ARFGEF3, ODAD2, SLF2, CCDC159, FCGR2B, USP28, PTGES3L, PLXNA4, DDX19B, MAGI3, RASAL1, MIB2, PRDM13, DLX4, IGSF22, YTHDC1, HOXD3, MAPK8IP2, PKD1, WDR93, VWA5B1, C1orf94, ATP6V1B1, SIRPG, YLPM1, ADCY3, UBE3C, NDEL1, ELFN1, C6orf15, TDRD9, AKR1C1, ALG6, ZNF862, NLRP3, CD22, B4GALNT4, ZNF600, DHRS9, MUSTN1, ITGB4, TANC2, FCGR3A, FZD9, FTCD, MYOM1, CDC42BPG, POLM
